Source: Rummagene, which extracts columns of genes from supplementary tables. Genes are given as human symbols even where the study used another organism, and not in the table's order.

Genes (9): B2M, FABP3, FABP4, MID1IP1, MLXIPL, RPS9, THRSP, TOP2B, UXT
Column: ijbsv13p0532.nxml--Gene
Caption: Expression of THRSP, further selected genes and reference genes (Tables **2**)  Primer sequences for RT-qPCR with bovine cDNAB2MFABP3FABP4MID1IP1MLXIPLRPS9THRSPTOP2BUXT

Paper: PMC5441172
